Paper: PMC6615000
Gene lists read by software from the paper's tables and supplementary files (Rummagene). Names were converted to human gene symbols, whatever the organism studied; row order is not kept.

Column: OMCL2019-9174521.nxml--Unnamed_0
Caption: IL-12, TNF-α, TGF-β, interferon gamma (IFN-γ), chemokine CXCL12, VEGF, and endocrine gland-derived VEGF (EG-VEGF) (**Table 3**)  Soluble factors secretion and its effect on invasionProinvasiveCX3CL1EGFHGFIGFBP-1IL-1βIL-6IL-8IL-15IP-10LIFRANTESAnti-invasiveIL-10INF-γKisspeptin-10TGF-βTNF-αVEGF
Genes (12): IL10 LIF VEGFA HGF IL15 CCL5 IGFBP1 CXCL10 IL1B CX3CL1 EGF IL6
